Paper: PMC12019364
Gene lists read by software from the paper's tables and supplementary files (Rummagene). Names were converted to human gene symbols, whatever the organism studied; row order is not kept.

Column: 41598_2025_Article_98112.nxml-Table_8-Functions; 41598_2025_Article_98112.nxml-Table_12-Functions
Genes (8): F2 F3 F10 ATP5PF F7 F5 F9 F8
